Paper: PMC3766266 (part 54 of 105)
Gene lists read by software from the paper's tables and supplementary files (Rummagene). Names were converted to human gene symbols, whatever the organism studied; row order is not kept.

Column: 1476-4598-12-70-S6.xlsx-c2_all_v3_1_symbols_7ARACNE_FAe-Unnamed_117
Genes (870): AATF, ABCC1, ACAD9, ACADM, ACO2, ACP1, ACSL3, ACSM3, ACTN1, ACTN2, ACYP1, ADAM10, ADCY7, ADD2, ADH1B, ADSS1, AGPAT5, AK1, AK5, AKR7A2, AKT2, ALDH6A1, ALX1, AMFR, AMOTL2, ANAPC2, ANGEL2, ANGPTL7, ANXA1, ANXA3, ANXA8L1, AP1S2, APC2, AQP6, AQP8, ARF3, ARHGEF6, ARID5A, ARMC6, ASF1B, ASPM, ASRGL1, ATF3, ATF4, ATP1A1, ATP1A2, ATP5F1C, ATP5MC2, ATP6V0B, ATP6V0D2, AVPR1A, AZGP1, B4GALT6, B9D1, BAIAP3, BCHE, BCL2, BEX4, BHMT, BIRC5, BLM, BLOC1S1, BMP1, BOP1, BTC, BTLA, BTN3A3, BUB3, BZW1, C14orf39, C1orf115, C1orf87, C2CD3, CA2, CACFD1, CACNB1, CALCR, CALM3, CALU, CAMK4, CANT1, CAPG, CASP2, CASP8, CAT, CBS, CCDC85B, CCL2, CCNA2, CCNE2, CCNF, CCNT1, CCS, CCT2, CD180, CD1A, CD36, CD52, CD55, CD58, CD70, CD8B, CDC42EP4, CDC7, CDCA4, CDCP1, CEBPD, CENPA, CENPE, CENPL, CENPQ, CEP104, CEP15, CERK, CETN2, CETN3, CFAP410, CGAS, CH25H, CHST8, CILP, CKAP2, CKS2, CLCN5, CLIC6, CLIP4, CLTC, CNBD2, CNMD, CNNM3, CNOT6, CNOT8, CNTNAP2, CNTNAP4, COL14A1, COL28A1, COL4A1, COL8A2, COLEC12, COX6A1, COX6B1, COX7B, COX8A, CPA4, CPE, CPM, CPNE8, CPSF6, CPTP, CPZ, CR1, CRELD1, CRIP1, CRK, CRTC3, CRYAB, CSF2, CSNK1E, CSTF2, CTBS, CTHRC1, CTNNA1, CTNNAL1, CTSB, CTSC, CTSV, CTTN, CX3CL1, CXCR3, CXCR6, CXXC4, CYB561A3, CYB5R2, CYBB, CYC1, CYCS, DBI, DCAF6, DCTN4, DDHD1, DDX43, DDX60, DESI1, DHFR, DHRS3, DIAPH2, DLX2, DNA2, DNAJA2, DNAJC19, DNM1, DNM1L, DUSP1, DUSP16, DUSP4, DYNLT3, E2F5, ECI1, EEF1AKMT1, EFNB3, EGR1, EHF, EIF4E1B, ELAC1, ELANE, EMC1, EML1, EMP1, ENGASE, ENO1, ENTPD1, EOMES, EPAS1, EPB41, EPB41L2, EPHA7, EPS8, ERBB3, ERI3, ETS2, ETV1, EXO1, EXOC4, FABP5, FAHD1, FAM221A, FAM234A, FARS2, FBLN5, FBXO4, FCGR1A, FCGR2A, FCN1, FCRL4, FERMT2, FERRY3, FEV, FGF21, FGFR1, FGFR3, FGFR4, FHL1, FKBP7, FLYWCH1, FOLH1, FOXL1, FRMPD4, FRS3, FSCN1, FTH1, FUCA1, FUT7, FZD5, FZD7, G6PC3, GABRG3, GAL, GAPDH, GDAP1, GGA1, GHR, GINS1, GINS4, GLIPR1, GLIPR1L2, GLMP, GLRB, GLRX2, GMFB, GNA12, GNA14, GNA15, GNAI1, GNAO1, GNB1, GNG2, GPA33, GPAM, GPATCH2, GPR160, GPS1, GRB7, GRP, GSAP, GSKIP, GSN, GSPT1, GSTM3, GTF2H2, GUCY2D, GUK1, H2AC7, H2AX, H2AZ1, H2BC21, H3C4, HBA2, HCFC1R1, HEATR5A, HEBP1, HELZ2, HERC6, HES3, HINFP, HK1, HLA-E, HMGA1, HMGB3, HMGN1, HNRNPA3, HNRNPDL, HNRNPUL1, HR, HRK, HSD17B14, HSD17B4, HSPA8, HTATIP2, HYCC1, ICAM1, IFI27, IFI30, IFIT1, IFITM2, IFITM3, IFNA17, IFNAR1, IFNG, IFT172, IGF1, IGF1R, IGFBP3, IGFLR1, IGSF8, IKBKG, IL10, IL12A, IL18, IL18RAP, IL1A, IL1B, IL1R1, IL1RAP, IL21, ILF3, IMPA1, IMPA2, IMPDH1, INHBA, INHBC, INPP5F, IPO13, IQGAP1, IRAK2, IRF1, IRF7, ITGA2, ITK, ITM2A, IVL, JMJD1C, KBTBD2, KBTBD4, KCNA1, KCNK1, KDM3A, KIF1B, KIF2A, KIF2C, KIFAP3, KIFC1, KLF1, KLF2, KLF5, KLHDC7A, KLHL35, KLRG2, KRT17, KRT6C, KRT7, KRTDAP, KSR1, LACC1, LAMA1, LAPTM4A, LARGE1, LAT2, LDLRAD4, LEPR, LEPROT, LEPROTL1, LETM1, LGALS3BP, LGALS7, LGALS9, LIF, LIPA, LMAN1, LOX, LPAR3, LPAR6, LPIN1, LRRC17, LTBP4, LTF, LUC7L, LY6E, LY86, LYN, LYRM1, MACF1, MAL2, MAOA, MAPKBP1, MARCKS, MAZ, MBD4, MCM10, MCM2, MCM7, ME1, ME2, MED6, MEX3B, MFAP1, MFAP3L, MGAT2, MGP, MIA2, MID1, MLLT11, MLXIP, MMP11, MN1, MORF4L2, MPHOSPH6, MPHOSPH8, MPP1, MRAP, MRPL3, MRPL38, MRPL42, MRPS28, MSANTD3, MSRB1, MST1, MT1H, MTCH2, MTDH, MXD1, MXRA5, MYBBP1A, MYBL1, MYBL2, MYL6, MYLK, MYO15B, MYO5A, MZT1, NAMPT, NDRG1, NDUFAB1, NDUFS8, NDUFV1, NDUFV2, NECTIN4, NEDD9, NEIL3, NEMP1, NFE2L3, NFIX, NGEF, NIFK, NIPA1, NKTR, NKX2-5, NNMT, NOL8, NOP2, NOP56, NPAS2, NPEPPS, NPPC, NR1H3, NR2C2, NRBF2, NRF1, NRP1, NSDHL, NTHL1, NUAK1, NUAK2, NUDCD2, NUDT1, NUDT21, NUDT4, NUF2, NUMA1, NUP153, NUP155, NUP160, NUP37, NXPH1, OBI1, OCA2, OLIG2, OMP, OPRL1, OR2Y1, OR5K1, OR9A2, ORAI1, ORAI2, ORC1, OTUD7B, P2RY1, PAIP2, PALLD, PAM, PANK3, PAPSS2, PARM1, PARP1, PARVA, PCDH11Y, PCDH9, PCDHB11, PCDHGA9, PCK2, PCLAF, PCM1, PCNA, PDE1A, PDGFRA, PDIA5, PDPK1, PDZK1IP1, PDZRN3, PEA15, PECAM1, PEG10, PEPD, PER2, PGCKA1, PGF, PHC2, PHIP, PIK3C3, PIK3R2, PIK3R3, PIM1, PIP5K1C, PKN2, PLA2G4A, PLA2G5, PLA2G6, PLD1, PLD3, PLPP3, PLSCR3, PM20D2, PNPLA2, POGK, POLE2, POLG, POLG2, POLR2E, POLR3G, POPDC1, POR, POU2F2, POU4F1, PPP1R13L, PPP1R14B, PPP1R3D, PPP2CA, PPP2R1A, PPP2R5C, PPT2, PRKAB2, PRKCH, PRMT1, PRNP, PROC, PRR11, PRRG2, PRTN3, PSMA2, PSMB1, PSMB2, PSMB3, PSMD13, PSMD2, PSMD4, PSMD5, PSME1, PSME3IP1, PTGDS, PTGER3, PTGER4, PTHLH, PTN, PTPN12, PTPN4, PTPN6, PTPRA, PTTG1, PXDN, PYGM, RAB12, RAB15, RAB18, RAB43, RAB5A, RACGAP1, RAMP1, RAP2A, RBBP4, RBM10, RBM20, RBM3, RBM34, RBM38, RBMS1, RCHY1, RCVRN, RDH13, REC8, REEP3, RERG, RERGL, REXO4, RFTN1, RGL1, RHOA, RHOB, RHOH, RIPK1, RIPK2, RNF114, RNF139, RNF144B, RNF145, RNF19A, RNF215, RPS15A, RPS17, RPS6KA3, RPS6KA6, RRAS, RRM2B, RRP15, RSKR, RSL1D1, RSU1, RTN4, RWDD3, RXRA, S100A8, S100P, SAMHD1, SCARB2, SCGB2A1, SDF2L1, SEC11C, SEC62, SEL1L, SEPHS1, SEPTIN8, SERPINF1, SEZ6L2, SFPQ, SFTPA1, SGK1, SGO1, SGPL1, SHC1, SIRPA, SIRT1, SLC14A1, SLC16A1, SLC16A3, SLC1A4, SLC25A19, SLC25A39, SLC26A2, SLC27A5, SLC2A3, SLC33A1, SLC35A3, SLC35D3, SLC38A3, SLC39A3, SLC39A8, SLC3A2, SLC44A2, SLC4A7, SLC50A1, SLC5A2, SLTM, SLU7, SMAD6, SMARCA5, SMC3, SMC5, SMCHD1, SMOC1, SMOX, SMURF2, SNAI1, SNAI2, SNAP23, SNRPA1, SNRPB2, SNRPC, SNRPG, SNW1, SNX18, SNX5, SOCS2, SOD2, SOHLH2, SOX17, SOX9, SPAG4, SPAG5, SPAM1, SPARC, SPARCL1, SPHK1, SPP1, SPRY2, SRM, SRSF5, SSB, SSBP4, STAP1, STAT3, STAT5B, STAT6, STK17A, STMN3, STOML1, STON1, STON2, SULT1C2, SULT1E1, SUOX, SURF4, SUV39H1, SWAP70, SYK, SYNE4, SYNGR1, SYNGR4, TAAR8, TACC1, TACC2, TACC3, TACSTD2, TAF15, TAF1B, TANGO2, TASP1, TCAP, TCEAL8, TCF3, TCF7L2, TCTA, TENT5A, TFAM, TFDP1, THOC2, THUMPD3, TIMELESS, TIMP2, TMED7, TMEM109, TMEM140, TMEM167A, TMEM178A, TMEM200A, TMEM200C, TMEM245, TMEM248, TMEM255A, TMEM45A, TMEM50A, TMPRSS2, TMSB4X, TMT1A, TNFRSF10A, TNFRSF1B, TOP2A, TP63, TPM3, TPX2, TRAPPC1, TRIM15, TRIP10, TRMT1L, TSC22D3, TSPAN18, TSPAN7, TSPAN9, TSPYL1, TTC17, TTLL11, TTLL6, TTLL7, TTPAL, TUBA4A, TUBA8, UBA52, UBE2H, UBE2QL1, UCHL5, UCP2, UGT2B17, ULBP2, UNC13A, UNC5CL, UPF3B, UQCRFS1, USE1, USP16, USP18, USP46, USPL1, UTP18, VCAM1, VDR, VIM, VNN1, VPS13A, VPS26C, VPS35, VPS37B, VSNL1, VWF, WASHC5, WDR62, WDR70, WDR86, WFDC3, WFS1, WLS, WNT7A, XBP1, XPO1, XPO4, XRCC6, XYLT1, YAE1, YPEL2, YTHDC2, YTHDF2, ZC2HC1A, ZFP36L2, ZFR2, ZNF217, ZNF302, ZNF354B, ZNF521, ZNF593, ZNF646, ZNF667, ZNF672, ZNF688, ZNF784

Column: 1476-4598-12-70-S6.xlsx-c2_all_v3_1_symbols_7ARACNE_FAe-Unnamed_118
Genes (865): ABCB9, ABCD3, ABCD4, ACER3, ACP2, ACSL1, ACSS2, ACTL6A, ACTR2, ADA, ADAP1, ADCYAP1, ADGRA2, AFF1, AGR2, AGXT, AIMP2, AKAP12, AKAP13, AKR1A1, AKT1, ALS2CL, ANAPC1, ANGPT1, ANGPTL1, ANKRD13A, ANKRD2, ANXA3, ANXA9, AP1M1, APBB2, APEX1, APLP1, APLP2, ARF4, ARHGAP18, ARHGAP5, ARL14, ARMC1, ARNT, ASCL1, ASPH, ATF3, ATF4, ATF5, ATM, ATP1B3, ATP2B2, ATP5F1B, ATP5MC3, ATP5PO, ATP8A1, ATP8B3, ATPAF1, AVPR1B, AXL, BAD, BBS4, BCL2A1, BECN1, BEST1, BEX4, BID, BLTP3A, BMAL2, BMP4, BTBD3, BUD23, C11orf58, C1orf216, C4BPA, C5orf22, CA6, CADPS2, CALB1, CAMK2N1, CAMK4, CANT1, CAP2, CASP9, CAST, CBX3, CBX5, CBX8, CCDC38, CCDC85B, CCDC93, CCL2, CCL4, CCNA1, CCNA2, CCND2, CCNT2, CCR5, CD14, CD1E, CD22, CD27, CD302, CD47, CD53, CD79B, CDC42EP2, CDC50A, CDCA7, CDH3, CDK2AP2, CDKAL1, CDR2L, CDS1, CEACAM1, CEACAM8, CELF2, CELSR2, CENPA, CENPF, CENPI, CEP55, CEP76, CERK, CFD, CFP, CHIC2, CHN2, CHST15, CIC, CISH, CLCN4, CLDN3, CLEC1A, CLEC3B, CLIP3, CMPK1, CNP, CNTNAP2, COBLL1, COG5, COL20A1, COL5A2, COL6A3, COL7A1, COPS5, COPS8, COPZ2, COX5A, CPSF7, CPT1B, CRHR1, CRIP1, CRISP3, CRLS1, CRY1, CSK, CSNK1A1, CSNK2A1, CST3, CST6, CTPS1, CTSB, CTSH, CX3CL1, CXCL1, CXCL2, CYBB, CYP2S1, CYP4F3, CYSLTR1, CYTH3, DACH1, DDIAS, DDIT4, DDR1, DDX17, DEFB103A, DEGS1, DENND2C, DESI2, DGKI, DHCR24, DHRS7, DHX15, DIPK1A, DIXDC1, DLX2, DMAP1, DNAJB11, DNAJC10, DNALI1, DNER, DNM1L, DNMT1, DOK1, DOK2, DSCAM, DTX3, DTYMK, DUSP1, DUSP2, DUSP4, EDN1, EDN3, EGR2, EHBP1L1, EIF2S3, ELOVL1, EMC10, ENAH, ENG, EPB41, EPB41L1, EPHA3, EPS15, EPYC, ERBB3, ERBB4, ESPL1, ETV6, EVI2A, EXOSC5, EXT2, F12, FABP5, FADS1, FAM110C, FAM216A, FAM217A, FAM3C, FAM81A, FANCL, FBP2, FBXO2, FBXO28, FDPS, FDXR, FEM1C, FFAR2, FGD4, FGF1, FGF13, FHL2, FICD, FIGNL1, FKBP6, FKBP7, FLRT3, FNBP4, FUT8, FUT9, FYB1, GABRR1, GAL, GALNT8, GATA2, GATA3, GATAD2A, GCFC2, GDI1, GDNF, GIPR, GLG1, GLI2, GMFB, GNA15, GNAO1, GNAQ, GNB2, GNG11, GNG8, GOSR1, GOSR2, GOT1, GOT2, GPRIN1, GRHL3, GRHPR, GRINA, GRPR, GSK3B, GSTA3, GSTZ1, GTSE1, GUCY1A1, GUSB, H2AZ1, H2BC13, H3C3, H4C2, H4C3, HAS2, HBA2, HDAC1, HDC, HEXIM2, HLA-DMA, HM13, HMGA1, HMOX1, HOXA5, HPGDS, HPS4, HRAS, HSD17B7, HSF5, HSP90AA1, HSPA1A, HSPB1, HSPB8, HYPK, ICE2, ICOS, IFI35, IFI44, IFITM1, IFITM10, IFNAR1, IFT81, IGFBP2, IGFBP7, IGIP, IK, IKBKE, IKBKG, IL10RA, IL10RB, IL18, IL18RAP, IL1A, IL1R1, IL20RB, ILF2, IMPDH2, INPPL1, INSIG2, IQGAP3, IRF2BP2, IRS1, ISG20, ITGA2, ITGA7, ITGAX, ITGB3, ITGB7, JAG1, JCHAIN, JPT1, KAT5, KCND2, KCNK18, KCNK5, KCNMA1, KEAP1, KIF14, KIF20A, KIF2A, KIF4B, KIFC1, KLF13, KLF6, KLHL9, KMT2A, KNTC1, KRT19, KRT8, KTN1, LAMA4, LAMC1, LAMP3, LAPTM5, LDHB, LDLR, LGALS4, LGR6, LHX9, LIAS, LIG1, LMO7, LPAR1, LPCAT4, LPGAT1, LPXN, LRP1, LRP10, LRRC47, LRRC58, LTA, LTB, LXN, LY75, LYAR, LYSET, LYVE1, LYZL6, MACIR, MAD2L1, MAF, MAFF, MAGOH, MAL, MAP2K1, MAPKAPK3, MAPRE3, MARCHF8, MARCHF9, MAST1, MAST4, MBD1, MCAM, MCM7, MDFI, ME2, MEAK7, METTL13, MFAP3, MGARP, MGLL, MGP, MICAL1, MICALL1, MLLT11, MLLT3, MMP14, MMUT, MN1, MOV10, MR1, MRC1, MRPL23, MRPL35, MS4A1, MSH5, MT1A, MT1E, MT1X, MTCL1, MTDH, MTF2, MTMR12, MUTYH, MYC, MYL9, MYLK, MYNN, MYO10, MYOZ3, NAALADL2, NAPA, NAPRT, NARS1, NBPF15, NCAN, NCAPH, NCF2, NDUFA1, NDUFB3, NDUFB6, NDUFC1, NDUFS6, NEBL, NEDD4L, NEGR1, NEMF, NEMP1, NENF, NES, NEURL3, NEUROG1, NEXMIF, NFE2, NFIX, NFKBIZ, NGF, NHLRC3, NKX2-1, NLRC5, NME1, NOC4L, NPDC1, NPL, NPTX1, NPY, NRG4, NTRK2, NUCB2, NUP107, NUP35, NVL, OAF, ODC1, OLR1, OR10J1, OR2A14, OR5H6, ORC2, ORC6, OSBPL10, OSBPL1A, OSGEPL1, OVOL2, OXNAD1, P2RX4, P2RY2, PA2G4, PAFAH1B3, PAK6, PALMD, PAM, PAQR3, PARP10, PBK, PCBP4, PCNA, PCYT2, PDE1C, PDE8B, PDGFRB, PDIA6, PDXK, PEBP1, PECAM1, PEPD, PFKFB4, PFKL, PFKP, PGAM1, PGK1, PGM1, PHACTR1, PHF13, PHF5A, PHGDH, PHLDA2, PIGB, PIK3C3, PIK3IP1, PIK3R1, PIR, PISD, PITHD1, PITPNC1, PKM, PKN1, PKNOX1, PLA2G12A, PLA2G15, PLAU, PLCB2, PLCG2, PLD1, PLEC, PLGRKT, PLOD2, PLPBP, PLPP3, PMEL, PML, PMVK, PNN, PNPLA8, PODXL, POGLUT2, POLA1, POLD1, POLE4, POLG, POLR1B, POT1, POU2AF1, PPIC, PPIF, PPM1B, PPP2R1B, PPP2R5C, PRADC1, PRKAR2B, PRKCB, PRMT2, PROS1, PROSER2, PRPS2, PRPSAP2, PRSS16, PSMA3, PSMB10, PSMB2, PSMD12, PSMD3, PSMD5, PSMD7, PSMD9, PSME1, PSME2, PSMF1, PTGS1, PTP4A1, PTPN4, PTX3, PVR, PXDC1, QKI, QPCTL, RAB20, RAB25, RAB4B, RANBP2, RARA, RARB, RASGRP3, RBFA, RBM25, RBM47, RBPJ, RCAN1, REG1B, RELB, RELN, RFC3, RFC5, RFTN1, RGS19, RHEB, RHOB, RNASET2, RNF128, RNF130, RNF19B, RNFT2, ROS1, RPA2, RPL4, RPLP0, RPS16, RPS18, RPS23, RPS27, RPS27L, RPS5, RRAS, RRM2, RRN3, RRP1B, RUNX1, RUNX1T1, S1PR3, SACK1G, SC5D, SCAMP5, SCML1, SCNN1B, SDC1, SDF4, SEC24A, SEC61G, SEMA5A, SERF2, SERPINA3, SERPINB2, SERPINE2, SETD5, SGSM3, SH3BGR, SH3BP5, SH3RF3, SIK1, SIN3B, SIRAL2, SKP2, SLC11A1, SLC14A2, SLC16A1, SLC25A37, SLC26A3, SLC29A2, SLC2A1, SLC38A2, SLC39A10, SLC39A8, SLC43A1, SLC44A1, SLC51B, SLC6A11, SLC6A14, SLC6A6, SLC6A8, SLC71A1, SLC9A1, SLCO3A1, SLCO4A1, SLU7, SLURP1, SMAD1, SMAD3, SNRK, SNRNP70, SNRPD2, SNRPN, SOBP, SOD2, SORBS1, SORL1, SOS1, SOWAHC, SOX11, SOX6, SPEN, SPINT1, SPOCK1, SPTAN1, SREK1, SRGAP1, SRL, SRR, SRRM2, SRSF11, SRSF3, SSB, SSBP3, SSRP1, ST6GALNAC4, STAG1, STARD3, STAT1, STAT3, STC1, STEAP1, STK11, STK16, STS, STXBP2, SULF1, SULT1A2, SUMO2, SUPT7L, SV2C, SYBU, SYN3, SYTL4, TAAR1, TAF1A, TAF1B, TAGLN2, TAL1, TARS1, TBCA, TBCD, TBXA2R, TBXAS1, TCERG1, TCF3, TCF7L2, TCTA, TECR, TENT4B, TERF2IP, TFDP3, TFPI, TGFBI, TGFBR2, TGFBR3, TGFBRAP1, TGM2, TICAM2, TIMM10, TIMM23, TIMP1, TIPE3, TJP1, TJP2, TKT, TLCD3A, TLE1, TLE3, TM4SF1, TM9SF1, TMA16, TMBIM6, TMEM131L, TMEM163, TMEM171, TMEM185A, TMEM192, TMEM259, TMEM35A, TMEM45A, TMEM50B, TMEM51, TMEM65, TMPRSS4, TMT1A, TNFRSF10B, TNFRSF10C, TNFRSF14, TNFRSF17, TNFRSF21, TOX3, TPM1, TPM4, TPST1, TRA2A, TRAM1, TRAM2, TRAT1, TREX1, TRIM32, TRIM59, TRIP11, TRPC4AP, TRPM8, TSC22D1, TSPAN8, TTBK2, TUBA1A, TUBA3C, TUBA8, TUBB3, TYMS, UBA1, UBALD1, UBE2E2, UBE2NL, UBL3, UGT2B4, UHMK1, UNG, UQCRH, USP12, VAMP3, VAPB, VASN, VGLL3, VIM, VNN1, VPS28, VPS9D1, VWA5A, WARS1, WEE1, WNT2B, XBP1, XDH, XRCC1, YEATS4, YME1L1, ZBED11, ZBTB33, ZBTB43, ZC3H7B, ZC4H2, ZDHHC16, ZDHHC2, ZFAND6, ZFYVE9, ZMIZ2, ZMYND19, ZMYND8, ZNF174, ZNF217, ZNF254, ZNF367, ZNF467, ZNF552, ZNF646, ZNF662, ZNHIT3, ZSCAN12, ZXDC

Column: 1476-4598-12-70-S6.xlsx-c2_all_v3_1_symbols_7ARACNE_FAe-Unnamed_119
Genes (870): ABL1, ABLIM1, ACACA, ACADVL, ACO2, ACSF2, ACSS1, ACTG1, ACTN4, ACTRT2, ACYP2, ADAM29, ADAT3, ADCY3, ADGRF4, ADM, ADORA2A, ADORA2B, AEBP1, AFAP1L2, AGFG1, AHI1, AHNAK, AKAP5, AKAP7, AKT1S1, ALDH6A1, ALG10, ALMS1, AMH, ANAPC1, ANAPC4, ANGPT1, ANKRD17, ANKRD37, AOX1, AP1G2, AP1S2, AP3S1, APBB2, APLP2, AQP3, ARAP3, ARCN1, ARFGAP3, ARHGAP25, ARHGAP4, ARHGAP5, ARHGEF40, ARL2, ARL6IP1, ART1, ASF1A, ASH2L, ASPH, ATF3, ATP1A1, ATP2B4, ATP4B, ATP5F1C, ATP6V0D1, ATP6V1B2, AUTS2, AVPR1A, AXL, AZIN1, BAALC, BAMBI, BAX, BBLN, BBS12, BBX, BCL11A, BCL11B, BCL2L2, BEND7, BHLHE40, BICD1, BID, BLM, BMP8B, BMPER, BNIP3, BORCS8, BPHL, BSCL2, BTBD7, BTRC, BUB1, C11orf21, C1QB, C20orf204, C3orf18, C5AR1, CA9, CABIN1, CABP2, CACNA1A, CACNA1I, CACNG2, CAMK2D, CAMKK2, CAPN7, CAPRIN2, CASP6, CASP9, CBL, CCDC6, CCDC62, CCDC80, CCDC93, CCER1, CCK, CCL22, CCN1, CCNE1, CCNE2, CCNG2, CCNH, CCNL1, CCSAP, CCT6A, CCZ1, CD151, CD1E, CD24, CD36, CD3D, CD70, CDC20, CDC27, CDC42BPA, CDC42EP1, CDC42EP3, CDCA7, CDH19, CDK1, CDK2, CDKN3, CDT1, CELA2A, CELF2, CEP68, CEP70, CEP78, CES3, CETN3, CFAP73, CFI, CGREF1, CHAF1A, CHCHD10, CHRNA3, CHRNA9, CISD3, CKAP2, CKMT1B, CLCN6, CLDN11, CLDN4, CLDN5, CLDN8, CLEC2B, CLEC7A, CMPK2, CMYA5, CNGB1, CNOT1, CNOT6L, CNTNAP3B, COBLL1, COL1A1, COL27A1, COL3A1, COL4A1, COL5A2, COMMD3, COMT, COPG2, CPNE3, CPSF2, CPT1B, CR2, CRABP1, CRCP, CRIPT, CRP, CRYAB, CRYGA, CSAD, CSE1L, CSF3R, CSNK1A1, CTDP1, CTH, CTNNBIP1, CTTN, CUEDC2, CXCL9, CYB561D2, CYB5A, CYTIP, DAAM2, DAB2, DAB2IP, DAXX, DAZAP2, DBN1, DCAF12, DCK, DCTD, DCTN1, DDB2, DDR1, DDX39A, DDX60L, DENND11, DENND4C, DERL1, DESI2, DGKD, DIAPH1, DIMT1, DLGAP5, DNAH8, DNAJB13, DNAJC9, DOP1B, DPY19L4, DRG1, DSCC1, DSG2, DST, DTL, DTX4, DUS2, DUSP14, DYNLT4, E2F1, E2F5, E2F8, ECE1, EDARADD, EGLN1, EIF5A2, ELAVL4, ELK3, ELL, EMC9, EMILIN2, EML4, ENPP2, EPB41L3, EPB42, EPC1, EPHA2, EPHA7, EPN3, EPS8, ERCC6L2, ESPL1, ESRP2, ETHE1, ETNK1, EVA1A, EVPL, EXT1, F10, FADS2, FAM111A, FAM131B, FAM185A, FARSA, FAS, FASN, FAXDC2, FBLN5, FBXO33, FBXW2, FCER1A, FCER2, FCGR2A, FDX1, FFAR2, FFAR4, FGB, FGD6, FGF12, FGF22, FGF6, FGF8, FGFR2, FGG, FMN2, FOLR3, FOXO1, FOXS1, FRG1, FRZB, FTL, FZD6, FZD9, G2E3, GAA, GABRR2, GAD1, GAL3ST1, GAS7, GCH1, GCN1, GCNT1, GDF3, GGH, GGT1, GHR, GJB5, GLG1, GLO1, GLS2, GM2A, GNAI1, GNAO1, GNAQ, GNB3, GNPDA1, GPCPD1, GPHB5, GPR132, GPSM2, GRIA3, GRM7, GSAP, GSG1, GSN, GSPT1, GSPT2, GSTM3, GTF2H2, GZMA, GZMB, H2BC1, H2BC12, H3C2, H3C6, HADHA, HCN1, HEATR1, HEG1, HES1, HIKESHI, HJURP, HLA-E, HLA-F, HMGA2, HMX1, HNRNPA1, HNRNPH1, HOOK3, HOXA9, HOXB8, HRAS, HS3ST2, HSD17B6, HSPB8, HTR2B, HYCC2, ID1, ID2, IFNAR2, IFT56, IGF2BP2, IGF2R, IGFBP4, IKBIP, IKZF3, IL11, IL17D, IL17RC, IL1A, IL2RA, IL33R, IL4R, INCENP, INHBA, IPO8, IQCF5, IRAK1, IRF6, IRX3, ISG15, ITGA4, ITGA5, ITGB4, ITIH5, ITPR3, JCHAIN, JPH1, JUND, KBTBD11, KCNA6, KCNG1, KCNIP1, KCNK7, KCTD12, KDELR3, KDM5A, KIF15, KIF23, KITLG, KLC3, KLF6, KLF9, KLHDC3, KLHL18, KMT5C, KNG1, KRT20, KRTAP4-1, L3MBTL1, L3MBTL2, L3MBTL4, LAPTM5, LAS1L, LCAT, LCN2, LCP2, LDB3, LEF1, LGALS3BP, LIG1, LIPE, LMCD1, LMO3, LMO4, LNPK, LOXL1, LPIN3, LRIG1, LRP1, LRRC49, LRRC8A, LSM14A, LST1, LYL1, MAFB, MAGEB16, MANSC1, MAP3K1, MAPK6, MAPK9, MAPT, MARCO, MBL2, MCAM, MCM2, MEIS1, MESP1, METTL21A, MGST2, MIEN1, MKI67, MOGS, MPDU1, MPP1, MRPL19, MRPL28, MRPL37, MRPS11, MRPS33, MRPS7, MSX1, MT1F, MT1HL1, MTMR9, MUC6, MX2, MXD4, MYO19, MYO1B, MZT1, N4BP1, NAP1L3, NAPRT, NAV3, NCAM1, NCAPD2, NCAPG2, NCKIPSD, NDUFAF8, NDUFB5, NDUFC2, NDUFS4, NDUFV1, NEK2, NFKB1, NHLH2, NID1, NIT1, NNMT, NOCT, NOL4L, NOMO1, NOP56, NPNT, NR0B2, NR1H2, NR2F1, NR2F2, NR4A2, NREP, NT5DC3, NUDT15, NUP107, NUP50, NUP85, NUP98, NUPR1, NVL, OAZ1, OBP2A, OBSL1, ODC1, OGG1, OLFML1, OLR1, ONECUT2, OPRD1, OPRK1, OR6B1, OR6F1, OR7C1, OR8B8, ORC1, ORMDL2, OVOL2, OXA1L, P2RY6, P4HA2, PAG1, PAICS, PAK6, PARP12, PARP16, PBRM1, PCBP1, PCF11, PCNT, PDE4D, PDE6D, PDK1, PDK4, PECAM1, PFKFB1, PFN1, PHF20, PHF5A, PHF8, PHGDH, PI4K2A, PIGG, PIGM, PIGS, PIK3R1, PIK3R2, PIK3R3, PIK3R5, PIN1, PLAAT3, PLAC8, PLAG1, PLAGL2, PLAU, PLCB2, PLCB3, PLCD1, PLEKHF2, PLG, PLIN3, PLOD3, PNP, PNRC1, POLR2J, POLR3G, POLR3H, PON2, POU3F4, PPARD, PPAT, PPIL1, PPM1H, PPP1R14A, PPP1R16B, PPP1R9A, PPP2R5C, PPP2R5D, PPP3CA, PPP3CB, PPP4C, PPP4R2, PPY, PRC1, PRDX2, PRELP, PRKACB, PRKCA, PRKD3, PROM1, PROX1, PRPF38A, PRSS58, PSMA4, PSMA5, PSMB3, PSMB4, PSMD4, PSMD8, PSME2, PSPH, PTGER3, PTGR2, PTK2, PTPN4, PTPRJ, PTPRS, RAB11A, RAB11FIP1, RAB3B, RAB42, RAB5A, RAC2, RAD54L, RAMP2, RANGAP1, RAPGEF2, RASL11B, RBL1, RBM33, RBM5, RCBTB2, RECK, REEP1, RET, RFC5, RFTN1, RGCC, RGMB, RGS2, RHOD, RIPK1, RMND5B, RNASEL, RNF125, RNF167, ROCK1, ROR2, RORC, RPA1, RPL11, RPS17, RPS19, RPS20, RRM2, RTRAF, RUNDC3B, RUVBL1, RXFP3, RYBP, S100A8, SACM1L, SAMD9, SASH1, SAT1, SBK1, SCARA5, SCD, SCLT1, SDC2, SEC16A, SEC61A1, SELENBP1, SELENOP, SEMA3C, SEMA3F, SEPHS2, SERINC5, SERPINA5, SERPING1, SF3B2, SFN, SFXN3, SGK3, SGO2, SGSH, SH3GL3, SHC1, SHROOM3, SIKE1, SIPA1L2, SLC12A4, SLC1A4, SLC20A1, SLC23A2, SLC24A3, SLC29A1, SLC3A2, SLC45A1, SLC4A2, SLC66A3, SLC7A5, SLC7A8, SLC9A6, SLPI, SMAP2, SNIP1, SNRNP70, SNRPB, SNRPE, SNX11, SNX3, SOCS1, SOD1, SOD3, SORD, SOX9, SPATA13, SPATA24, SPC25, SPG7, SPHK1, SPIN3, SPP1, SPRY2, SRC, SRP19, SRPX, SRRM2, SRSF12, SSR1, SSRP1, ST3GAL4, STK17B, STK39, STON1, STYK1, SULT1A1, SUN1, SUSD4, SWAP70, SYNC, SYNE3, SYT12, TAAR5, TACC3, TADA1, TADA3, TALDO1, TANK, TATDN1, TBC1D31, TBC1D9, TBCB, TCEA1, TCF7L2, TCHP, TCTA, TEKT1, TELO2, TENT4B, TERT, TFAP4, TFRC, TIMM17A, TIMM50, TK1, TLR5, TM2D1, TMED8, TMEM167B, TMEM184C, TMEM65, TMEM87A, TMX4, TNF, TNFRSF10B, TNFRSF21, TNFSF10, TNIK, TNNC1, TNNI3, TNPO1, TNRC6B, TOM1, TOP2A, TOP2B, TOPBP1, TPD52, TPPP, TPSB2, TRAK1, TRAPPC2, TREM1, TRERF1, TRIB3, TRIP10, TROAP, TRPS1, TSLP, TSPAN8, TSPO, TSR3, TTC29, TTC7A, TUBA1C, TUBG1, TUFM, TUFT1, TULP2, TXNIP, TXNL4A, TXNRD3, U2SURP, UBAP2L, UGGT1, UIMC1, UNC5B, UPF3A, UQCRB, UQCRC2, UQCRFS1, UROS, UTP3, VAPB, VCAM1, VDR, VEGFD, VGLL4, VPS72, VWA5A, WAC, WDR26, WDR4, WHAMM, WNT7B, WNT8B, WRAP73, WWTR1, YIF1A, YME1L1, YWHAG, YWHAZ, ZBTB17, ZBTB7B, ZBTB8A, ZC2HC1A, ZC3H13, ZDHHC17, ZDHHC9, ZFAND6, ZFP91, ZFPM2, ZHX2, ZNF117, ZNF195, ZNF274, ZNF354C, ZNF641, ZNF664, ZSCAN18, ZYX, ZZZ3

Column: 1476-4598-12-70-S6.xlsx-c2_all_v3_1_symbols_7ARACNE_FAe-Unnamed_120
Genes (862): AATF, ABCA3, ABCB4, ABCC5, ABCE1, ACADM, ACE2, ACOT7, ACOX1, ACP5, ACSF2, ACSL1, ACTB, ACTG1, ACTL6A, ACTN4, ADAR, ADAT1, ADCYAP1, ADGRA2, AGL, AGTR2, AHNAK2, AHR, AK3, AKT1S1, ALCAM, ALDH3B1, AMACR, ANAPC5, ANG, ANK1, ANKRD33B, ANP32B, ANTXR2, ANXA1, AP1M1, AP2A1, APBB2, APMAP, APOE, APRT, AQP9, ARAP3, AREL1, ARHGDIA, ARHGEF10, ARID5B, ARK2N, ARMC7, ARMCX3, ARMCX6, ARNT2, ARSF, ART1, ASIP, ATF7IP, ATM, ATP5F1D, ATP5PO, AUH, AVPR2, B4GALT1, BACH1, BAIAP2, BAZ1A, BBC3, BCL11B, BCL2, BCL2L2, BDH1, BECN1, BID, BIRC3, BLNK, BLVRB, BLZF1, BMP2K, BPHL, BRAF, BRD8, BTBD3, BTC, BTN3A2, BUB1, BUB3, C2, C5AR1, C6orf62, CAB39, CABP4, CALB1, CAMK1D, CANX, CAPN2, CAPN5, CARM1, CAV1, CBFB, CBL, CBLB, CBS, CCL5, CCN2, CCNB1, CCNB2, CCNI, CCNT1, CCT3, CCT4, CD180, CD1E, CD200R1, CD244, CD27, CD28, CD2AP, CD4, CD40, CD84, CDC20, CDC27, CDC42EP3, CDC7, CDCA2, CDH8, CDK2, CDK5R1, CDK6, CDKN2C, CDKN3, CDON, CEACAM1, CEBPZ, CENPA, CENPF, CENPK, CENPM, CEP126, CFH, CIART, CLDN9, CLEC4A, CLEC6A, CLEC7A, CLSPN, CMPK2, CNKSR2, CNPPD1, COCH, COL12A1, COL1A2, COL4A1, COL6A1, COMMD5, CORO1B, COTL1, COX10, COX7A1, CP, CPA3, CRABP2, CRIPT, CRISPLD2, CRY1, CSE1L, CSF3R, CSHL1, CSTA, CTHRC1, CTPS1, CTSB, CTSK, CTSZ, CXCL1, CXCL12, CXCR2, CYBRD1, CYC1, CYP1B1, CYP4B1, DAB2, DACH1, DAPK2, DCN, DCTN6, DDAH1, DDIT4, DDX39A, DDX6, DEFB130A, DGKE, DGKI, DHX16, DIABLO, DIAPH3, DIRAS3, DISP1, DKKL1, DLG5, DLGAP5, DNAAF2, DNAJC2, DND1, DOC2B, DOK5, DONSON, DPYD, DRAP1, DSCAM, DSG2, DUSP11, DYRK4, E2F1, ECHDC3, ECHS1, EDN1, EDN2, EFEMP2, EFHD1, EFNB1, EIF2AK2, EIF3H, EIF4B, ELAVL2, ELK1, ELOC, EMG1, ENG, ENO1, ENPP1, ENTREP1, EPCAM, EPHA4, EPHX1, EPOR, EPS8, ERAL1, ERBB3, ERFE, ERI2, ESD, ESRP2, ETFB, ETNK1, ETV4, EVI2A, EXOSC1, EXOSC2, F11R, F2RL2, F9, FAH, FAM114A2, FAM135A, FAM178B, FAM216A, FANCD2, FBN1, FBXL8, FBXO31, FBXO42, FBXO5, FERMT2, FGF2, FGF23, FGFR1, FGFR2, FHL3, FITM2, FLCN, FLG, FLNA, FLT1, FMO3, FMR1, FOS, FOXA2, FOXJ1, FOXL2, FOXO3, FRAT2, FRMD4B, FST, FXR1, FXYD3, FYN, GALC, GALE, GATD3, GBE1, GBP3, GGCX, GGT1, GJA4, GLDC, GLOD4, GLRX, GML, GNA14, GNAI2, GNG3, GPC4, GPR45, GPRC5B, GPRC5C, GRIN1, GRSF1, GSTA4, GSTM4, GTF2E1, GTF2H1, GTF3C5, GYPA, H2BC9, H3C11, HADHB, HAMP, HCAR2, HDAC4, HDGF, HELLS, HERC1, HIPK1, HJURP, HMGCS2, HMGN1, HMGN3, HNRNPL, HOXA10, HOXB6, HOXD4, HPN, HS3ST3B1, HSP90AA1, HSP90AB1, HSPA14, HSPA4L, HSPE1, HYAL2, ICAM1, IDH3A, IDUA, IFI6, IFIT3, IFNGR1, IFRD1, IFT20, IGF1, IGF1R, IGF2BP3, IGFBP5, IL17RA, IL22RA1, IL4R, IMP4, INHBB, INHBE, INSIG1, IRAK2, IREB2, ISCA1, ISYNA1, ITGA3, ITGAV, ITGB2, ITGB5, ITM2B, ITPKB, ITPKC, JAG1, JARID2, JRK, JUND, KCNA1, KCNIP1, KCTD5, KIF11, KIF14, KIF22, KIF23, KIF3C, KIF5C, KIFAP3, KLHDC1, KLHL22, KLHL28, KLK6, KLRC3, KNTC1, KPNA5, KPNB1, KRCC1, KRT13, KRT7, KRTAP5-2, LAMA5, LAX1, LGALS9, LGI1, LGMN, LGR5, LHFPL2, LHX9, LITAF, LMNA, LOC728392, LPIN1, LST1, LTBP1, LTC4S, LYN, LYPD1, MAGEA4, MAGI2, MALT1, MAOA, MAP1LC3A, MAP2, MAPK10, MAPK8IP1, MAPRE2, MARCHF1, MARK1, MARK4, MAZ, MCAM, MCM2, MCUB, MEAK7, MECP2, MED6, MEX3C, MFAP4, MIA2, MICA, MINPP1, MKLN1, MKNK1, MKNK2, MKRN2, MMP13, MNAT1, MOGAT2, MRPL20, MRPL42, MRPS27, MSI2, MT2A, MTAP, MTERF1, MTMR4, MUC13, MVK, MYCN, MYH14, MYO10, MYO5A, NACC2, NAP1L1, NAPSA, NARF, NCBP2, NCK1, NCLN, NCOA3, NDUFA5, NDUFB2, NDUFB7, NDUFS1, NDUFV3, NECAP1, NECTIN1, NEIL3, NES, NFIX, NHLH1, NIBAN2, NLN, NMI, NMNAT2, NMRAL1, NOL6, NOTCH2, NOTCH3, NOTCH4, NPIPB3, NPM1, NPNT, NR1D2, NR2F2, NR4A1, NRSN1, NTRK2, NUAK1, NUCLEOLIN, NUP214, NUPR1, OCLN, OGFR, OLFML2B, ONECUT3, OPHN1, OPRM1, OR10A3, OR2F2, OR2M5, OR51B5, OR9A2, OR9Q2, OSTF1, P2RY11, PABPC1, PAFAH2, PAIP1, PANK3, PARG, PARP10, PARP12, PARP4, PARP6, PARP8, PAX6, PBRM1, PC, PCBD1, PCGF3, PCYT1B, PDAP1, PDE1C, PDE4B, PDE4DIP, PDGFC, PDK3, PDPN, PDS5B, PDYN, PEF1, PELI1, PEX7, PFDN2, PFKFB2, PFN1, PFN2, PGRMC2, PHACTR1, PHAX, PHKA2, PI4K2B, PICK1, PIERCE1, PIK3C2B, PIK3R1, PILRA, PIR, PKN2, PKNOX1, PLA2G7, PLAAT4, PLCB3, PLCB4, PLCG2, PLEC, PLEK, PLSCR1, PMAIP1, PMEPA1, PNN, POLD4, POLQ, POLR2J3, POMZP3, PPARG, PPIL1, PPP1R3D, PPP1R7, PPP2CB, PPT1, PRC1, PRKAA2, PRKAB2, PRKACA, PRKACB, PRKD3, PRPF31, PRRX1, PSAT1, PSEN1, PSG11, PSMA1, PSMA5, PSMB4, PSMB5, PSMB8, PSMB9, PSMD5, PSMD6, PSMD7, PSMD9, PTGS2, PTK6, PTPRCAP, PTPRO, PYGB, PYGL, PYM1, QDPR, QKI, RAB2B, RAB38, RAB40B, RAD18, RAD23A, RAD23B, RAD51AP1, RAF1, RASL12, RB1, RBM24, RBM34, RBM7, RDH5, REEP3, RFX1, RFXANK, RGS2, RHBDF2, RHBDL3, RHOBTB3, RIMS1, RIOX1, RLF, RNASE1, RNF11, RNF139, RNF213, RNF4, RNH1, ROBO3, RPL32, RPL36A, RPS18, RPS2, RPS20, RPS27A, RPS6KA4, RRAS, RRM1, RSAD2, RSPH3, RUNDC3A, RUNX2, RUVBL1, RYBP, S100A11, S100A6, S100A8, S1PR3, SARAF, SASH1, SAT1, SBDS, SCARA3, SCG5, SCGB2A2, SCN9A, SEC24D, SELENOO, SELENOW, SEMA4B, SENP8, SEPTIN4, SERINC3, SERINC5, SERPINB2, SERPINI1, SERTAD2, SESTD1, SF3B2, SFMBT1, SFRP2, SFT2D3, SH3BGRL3, SH3GL2, SH3RF2, SIAH2, SIL1, SKAP2, SLAMF7, SLC12A5, SLC12A8, SLC1A1, SLC1A4, SLC22A23, SLC24A2, SLC24A3, SLC25A1, SLC25A12, SLC26A2, SLC26A6, SLC27A2, SLC2A5, SLC37A4, SLC38A10, SLC38A12, SLC39A14, SLC40A1, SLC41A2, SLC52A2, SLC5A3, SLC9A8, SLITRK4, SMC2, SMCO3, SMCO4, SMIM14, SMURF2, SNAP23, SNAPC4, SNRPA, SNTA1, SORBS1, SOX2, SOX8, SPACA7, SPARCL1, SPDL1, SPEG, SPG21, SPIN1, SPMIP4, SPTBN1, SPTSSA, SRD5A1, SRPK1, SRRM1, SRSF1, SRSF5, SST, SSTR2, SSX2IP, ST13, ST6GAL1, ST8SIA4, STAB1, STIL, STIP1, STK26, STOM, STX17, SUCLG1, SUGP2, SULF1, SULT1A3, SUPT4H1, SUSD1, SUZ12, SVIL, SYNCRIP, TAAR2, TACC3, TAF9B, TAGLN, TALDO1, TAOK1, TASOR2, TBCE, TBK1, TBL1XR1, TCEAL9, TCF3, TCF7, TCN1, TECPR2, TESK2, TFB2M, TFRC, TGFB1I1, TGFBR2, THRSP, TICAM1, TIMM10B, TIPARP, TIPE2, TKT, TLL1, TMBIM6, TMCC1, TMED2, TMEFF1, TMEM109, TMEM132E, TMEM164, TMEM175, TMEM185A, TMEM201, TMEM209, TMEM256, TMEM39A, TMEM41B, TMPO, TNC, TNFRSF12A, TNFRSF1A, TNFRSF21, TNFSF11, TNIP1, TOB1, TOPBP1, TPBG, TPD52, TPM2, TRIB2, TRIM26, TSC22D2, TSPO, TSPYL4, TTLL7, TUBA4A, TXN, UAP1, UBA2, UBA52, UBB, UBE2G1, UBE2N, UBE4B, UCK2, ULK1, UNC93B1, UQCC5, UQCRC2, VAMP8, VASP, VAV3, VCAN, VDAC1, VDAC3, VEGFC, VPS37A, VSIG4, VWA5A, VWF, WARS1, WDHD1, WDR83OS, WDR86, WNK1, WNT7A, WSB1, ZBED6, ZBTB10, ZCCHC24, ZFAND5, ZFP42, ZFY, ZFYVE27, ZMPSTE24, ZNF142, ZNF449, ZNF831, ZSCAN12
